Paper: PMC10703434
Gene lists read by software from the paper's tables and supplementary files (Rummagene). Names were converted to human gene symbols, whatever the organism studied; row order is not kept.

Column: Table_1.xlsx-Sheet1-Gene
Caption: connections between chemotherapy and CVD, the existing functions of these genes were summarized in **Supplementary Table 1**  Click here for additional data file
Genes (28): CCN1 KLF13 UBE2K PSKH1 DUSP14 GCLM SERPINB8 KLF10 EPHA2 WEE1 SERPINE1 CCL1 EMP1 KLHL3 TENT5A JUND RNF144A TRIB1 TXN LDLR RND3 PPP1R15A AGAP1 RCAN1 MCL1 FAM53B ZYX PLK3
